Paper: PMC11150407 (part 3 of 37)
Gene lists read by software from the paper's tables and supplementary files (Rummagene). Names were converted to human gene symbols, whatever the organism studied; row order is not kept.

Column: 41467_2024_48953_MOESM6_ESM.xlsx-Table_S3-2-Unnamed_168
Genes (25): ACP1, ALAD, B4GALT1, BCAR1, BCL2, BMP2, CASP6, CASP9, CDK1, DRAM2, HRH1, IRF8, ITGA6, LPIN2, MADCAM1, MCM2, NAA38, NNMT, OXT, PDE4B, PECAM1, PTGIS, SLC25A1, TIMM8B, TNFAIP6

Column: 41467_2024_48953_MOESM6_ESM.xlsx-Table_S3-2-Unnamed_169
Genes (24): ADGRE1, BCAR1, CASP3, CASP7, DAPK2, DBT, DDX18, DOCK2, FGGY, GMPPA, HEBP1, HLA-DRA, IDI1, KCNK5, LAMC1, MAST4, MCM2, MCM6, NDUFA8, PLEC, SLC3A2, SOS1, SYMPK, TNFAIP3

Column: 41467_2024_48953_MOESM6_ESM.xlsx-Table_S3-2-Unnamed_170
Genes (25): AMH, ARL4A, CA1, CASP4, CPT1A, CPT2, CXCL2, GMPPB, HK1, HSPB8, IRAK2, IRF7, ISOC1, LUC7L3, PDE4DIP, PITPNC1, PSMD13, SAR1B, SMARCC1, SNAP25, ST6GALNAC2, TNFAIP3, TOP1, VPS50, YWHAE

Column: 41467_2024_48953_MOESM6_ESM.xlsx-Table_S3-2-Unnamed_171
Genes (25): ABCB1, ACP5, AFF1, BDKRB1, BMPR2, CAD, CASP1, CASP5, CXCL1, DRAM1, HK2, HSPB8, LAMC2, LCP2, LMNB1, MCM2, MCM3, ME1, ME2, MFSD6, NDUFA7, NUFIP1, SHMT2, SOD3, YWHAH

Column: 41467_2024_48953_MOESM6_ESM.xlsx-Table_S3-2-Unnamed_172
Genes (25): ABCB1, CASP3, CASP6, CD247, CIITA, CXCL1, DNAJB9, GSK3B, IDH3G, KLC1, KLF5, LAMC2, LEAP2, MCM3, ME1, MKNK2, NEGR1, P2RY2, P2RY4, RBM38, RRM1, SHMT1, SYNGR1, TNFAIP2, TNFAIP3

Column: 41467_2024_48953_MOESM6_ESM.xlsx-Table_S3-2-Unnamed_173
Genes (24): AFF1, AMD1, CKS1B, CXCL3, CXCL9, CYP26B1, IL15RA, IRAK1, KPNB1, LY96, ME1, NDUFA6, NID2, NOP2, NRIP2, PDE4B, PGK1, PSMD12, RHOT2, RREB1, SMOX, TAT, TPD52L1, VWF

Column: 41467_2024_48953_MOESM6_ESM.xlsx-Table_S3-2-Unnamed_174
Genes (23): B4GALNT2, CAPZB, CASP1, CKS1B, CLDN7, CXCL6, ETFDH, GLRX5, GZMA, HIBCH, IL15RA, IMPDH2, MDK, MTIF2, MYO1C, NDUFA5, PDLIM3, PHTF2, PSIP1, PSMD14, PTBP2, SKIL, SLC37A4

Column: 41467_2024_48953_MOESM6_ESM.xlsx-Table_S3-2-Unnamed_175
Genes (23): AARS1, CA2, CALB2, CLDN6, COXFA4, CR1, ECT2, EIF3J, FUT4, HK2, HMGB3, IDH3G, KHNYN, LYSMD2, PDLIM4, PFKM, PTGIR, RALGDS, RAP1GAP, SHMT2, SLC37A4, TAS2R4, TKTL1

Column: 41467_2024_48953_MOESM6_ESM.xlsx-Table_S3-2-Unnamed_176
Genes (24): ADRM1, BPGM, CA2, CLDN5, CR2, CYP26B1, DRAM1, DST, EIF3A, EVI5, GMPS, HDAC5, HMMR, IP6K2, KLF1, MIGA2, NDUFA3, NRIP1, PROP1, SPAG4, SYNGR2, TKTL1, VDAC3, WASF1

Column: 41467_2024_48953_MOESM6_ESM.xlsx-Table_S3-2-Unnamed_177
Genes (21): CA2, CAMK1D, CASP6, CLDN4, DNAJB4, GZMB, IMMT, ITGB1, LMNB1, MBOAT2, NDUFA5, P2RY2, PCOLCE, PDLIM3, PIDD1, PIK3R3, PRKG2, SSBP1, TPBG, WARS1, WASF2

Column: 41467_2024_48953_MOESM6_ESM.xlsx-Table_S3-2-Unnamed_178
Genes (22): CHUK, DCC, EIF4A2, FOXJ2, GZMA, HK2, HMGB2, NDUFA2, NFASC, NRIP1, OPRK1, PDE4B, PDLIM5, PLAUR, RHBDF2, SNRPA1, SOD1, SOD2, TENT4A, TKFC, TNFRSF18, ZNF185

Column: 41467_2024_48953_MOESM6_ESM.xlsx-Table_S3-2-Unnamed_179
Genes (23): ANXA10, AOX1, BPGM, CASP3, CYP4B1, DCN, DCXR, DYNLT3, ERAP2, GPER1, IL2RB, LSP1, NDUFA1, ORC6, PDLIM5, PLAUR, PLEKHG2, PPP2R2C, RDH11, SELENBP1, TCF7L1, VDAC1, WARS1

Column: 41467_2024_48953_MOESM6_ESM.xlsx-Table_S3-2-Unnamed_180
Genes (24): ATP2B1, BPGM, CLDN9, COL15A1, DCN, DST, DYNLT3, EIF3D, EPOR, FGR, GRID2, IMMT, KLF4, MAN1A1, MCL1, ME1, PKM, PLAUR, PTHLH, RAD21, SUCLA2, TIAM1, TPBG, TXNIP

Column: 41467_2024_48953_MOESM6_ESM.xlsx-Table_S3-2-Unnamed_181
Genes (25): ACP1, ATOX1, CEP131, CLDN8, EIF3B, GALE, KCNK15, KDM6B, KLF3, KLF7, LAMA2, MYO1E, NGF, ORC2, ORC5, P2RX7, PFKP, PGK1, SNTB1, SOD1, TPBG, TPD52L1, UGT2B17, VDAC3, ZAP70

Column: 41467_2024_48953_MOESM6_ESM.xlsx-Table_S3-2-Unnamed_182
Genes (23): ACP2, C1R, CLDN9, DCXR, GREM1, GZMK, IL15RA, ITGB5, KLF4, LBR, LCK, MID1IP1, NAGK, NECTIN1, NGB, NOP56, PPM1B, SELENBP1, SLC25A11, SLC37A4, TWSG1, UBR7, WRAP73

Column: 41467_2024_48953_MOESM6_ESM.xlsx-Table_S3-2-Unnamed_183
Genes (24): ABCE1, ALDH1A3, ATP2B4, CAT, CERCAM, COL8A2, DDIT4, DLK2, FHL1, IL2RA, KATNA1, KLF6, LBR, LCK, MYO1C, PDLIM5, PFKL, PLAUR, PPM1D, RRM2, RTP4, TIAM1, TNPO2, VDAC2

Column: 41467_2024_48953_MOESM6_ESM.xlsx-Table_S3-2-Unnamed_184
Genes (24): ACKR1, ALDH1A2, ANG, APOC1, ATP2B1, C1S, CAT, CYP51A1, EED, EIF3J, ERCC5, FXN, HGFAC, ITGB4, KLF6, LSR, MVD, P2RX4, P2RX6, PRC1, PRPS2, PTX3, RBM14, TPD52L1

Column: 41467_2024_48953_MOESM6_ESM.xlsx-Table_S3-2-Unnamed_185
Genes (22): ANG, CAMK2B, CLDN7, DAAM1, DDIT4, EIF4A1, EVL, HKDC1, IL2RB, IMMT, KLF4, MET, MVP, NPHS1, P2RX4, PCOLCE2, RRM2, SMARCC1, SMOX, TIAM1, TST, VDAC1

Column: 41467_2024_48953_MOESM6_ESM.xlsx-Table_S3-2-Unnamed_186
Genes (25): ATP2A1, ATRX, CDC42, DCXR, DDIT3, HSP90AB1, IL2RA, ITGB1, KDELR3, KLF2, LTA, LTB, LTF, MLPH, MYO15A, NECTIN4, SLC25A10, SLC25A6, SPAG5, SPRY2, SRI, TIAM1, TXNIP, USP15, WARS1

Column: 41467_2024_48953_MOESM6_ESM.xlsx-Table_S3-2-Unnamed_187
Genes (25): ALAS2, CAT, CLDN8, DDIT3, EIF3D, HDAC2, KDELR3, LDB3, MET, MTCH2, MYO1E, NECTIN3, POLQ, SLC25A10, SLC25A12, SOD2, SSRP1, SYT11, SYT12, TPD52L1, TRIB2, UFM1, USP14, USP18, WIPF1

Column: 41467_2024_48953_MOESM6_ESM.xlsx-Table_S3-2-Unnamed_188
Genes (24): ABCE1, ACKR3, ACTC1, ALDH9A1, CCDC28A, CEBPB, DCK, DDX21, GALE, IL2RB, KATNA1, KLF9, LAMA3, NECTIN2, OASL, PALLD, PFKL, RAB17, RGS11, RNF11, RTP4, SLC25A5, TRIB1, TRIB3

Column: 41467_2024_48953_MOESM6_ESM.xlsx-Table_S3-2-Unnamed_189
Genes (24): ACADVL, ALS2, CEBPA, CRP, DDIT4, EFS, GAPDH, ITGB1, ITGB2, ITGB3, KLF6, LAMA2, LTB, PLAG1, PRC1, RAD50, SAMHD1, SLC24A3, SLC25A13, SLC4A1, SOWAHC, TST, U2AF1, USP15

Column: 41467_2024_48953_MOESM6_ESM.xlsx-Table_S3-2-Unnamed_190
Genes (24): ACKR3, ALAS1, B4GALT7, CKMT2, COL15A1, DDC, DDIT3, FLT4, HDAC3, HDAC6, HDAC9, HSPD1, ITGB5, KPNB1, LTF, NR3C1, NXT1, PFKP, SLC25A28, SPRY4, SRC, SRI, THRB, WEE1

Column: 41467_2024_48953_MOESM6_ESM.xlsx-Table_S3-2-Unnamed_191
Genes (25): ALAS1, ATP2A2, CANT1, CLCN3, DBF4, FCGR1A, ITGAL, ITGB3, ITGB4, KDM3A, LAMA4, LCT, PKD1, PPM1D, PTX3, SGCG, SLC24A3, SMPDL3A, SRM, TCIRG1, TRIB3, TTK, USP12, USP16, YBX2

Column: 41467_2024_48953_MOESM6_ESM.xlsx-Table_S3-2-Unnamed_192
Genes (23): ADD2, ARHGDIG, ATP2A2, B4GALT5, C1R, CCL7, ETFA, ETFB, GALM, GAPDH, LAMA3, NOP56, NXT1, PFKP, PKD2, PPM1G, SEMA3B, SGCD, SLC4A4, TCHH, THBS1, TTK, ZNF292

Column: 41467_2024_48953_MOESM6_ESM.xlsx-Table_S3-2-Unnamed_193
Genes (24): ACTC1, ACVR1B, ARHGDIA, CCL5, CDC45, DHX58, ETFB, FHL2, FTCD, FURIN, GPHN, HDAC9, ITGB2, ITGB4, LAMA1, NR3C1, NUP107, PLEK, PLG, PRPS1, RPS6KA5, SEMA3B, SGCA, TRIB1

Column: 41467_2024_48953_MOESM6_ESM.xlsx-Table_S3-2-Unnamed_194
Genes (25): ADD1, BPHL, C1S, CCL4, CCL5, CEBPB, COCH, ETFB, FBXO5, GM2A, GNA15, HSD17B10, LTC4S, NADSYN1, PHKG1, POLD2, POLE, PRPS1, PTEN, RPE, SEC11A, THBS2, TNNI2, TNNI3, TSPAN13

Column: 41467_2024_48953_MOESM6_ESM.xlsx-Table_S3-2-Unnamed_195
Genes (24): ACTC1, ATP2A2, CBL, CCL2, CCL7, CDC45, CEBPD, DDT, IL33R, MTRF1, NOS1, PLG, RBM5, SEC61A1, SGCG, SPEG, THSD4, TLK1, TRA2B, TRIM25, TSPAN13, VHL, WDR90, ZNF292

Column: 41467_2024_48953_MOESM6_ESM.xlsx-Table_S3-2-Unnamed_196
Genes (23): ADD3, ALDH2, ATP7A, BUB1, CACNG1, CCL5, CLN6, EPS8L2, EXO1, HMGCR, ITGAM, NOS1, OPA1, PGLS, PLEK, POLE, SGCD, SNRPB2, SPRED2, THBS3, TRAT1, TRIM26, USH1C

Column: 41467_2024_48953_MOESM6_ESM.xlsx-Table_S3-2-Unnamed_197
Genes (24): ADAMTS5, BAK1, CACNG1, CCL2, CSK, CYTH2, DCAF10, HSPD1, KYNU, LRIG1, PCDH7, PDE6B, PGLS, PGM2, PIK3CG, POLD1, RBM4, RPS6KA2, SGCB, SLC25A20, TRA2B, TRIM28, TRIM29, UBQLN1

Column: 41467_2024_48953_MOESM6_ESM.xlsx-Table_S3-2-Unnamed_198
Genes (22): ADD3, BPNT1, BUB3, CCL2, CCL5, EPHB3, FBXO5, FBXO7, IL36R, ITGAV, ITGB7, KYNU, LRIG1, NCK1, NOS2, POLD2, POLR2F, RPS6KA2, SCARB1, SGCE, SLC25A23, UPP1

Column: 41467_2024_48953_MOESM6_ESM.xlsx-Table_S3-2-Unnamed_199
Genes (22): ABCD2, BUB1, BUB3, CCL4, CCL5, COLGALT1, DCAF11, FBXO4, GUSB, HNRNPA3, IDH3A, ITGB8, LRRC8C, NCK1, NCK2, PGM1, POLD3, SCARB1, SPEG, TNNI1, TRIM21, TSHB

Column: 41467_2024_48953_MOESM6_ESM.xlsx-Table_S3-2-Unnamed_200
Genes (19): BUB1, CCL2, CTHRC1, EPHB2, FBXO9, FYN, HNRNPA1, IDH3B, INSL5, KCNJ2, LARGE1, MBL2, MSMB, PCDH1, PGM1, PGM2, POLH, TRA2B, UPP1

Column: 41467_2024_48953_MOESM6_ESM.xlsx-Table_S3-3-Unnamed_1
Genes (509): AADAT, ABCA12, ABCA3, ABCA4, ACE, ACHE, ACSL1, ACTN1, ACTN4, ACVR1, ADGRV1, ADIPOQ, ADORA2B, ADRB1, AFDN, AHR, AICDA, AIRE, AKAP13, AKR1B1, ALDH5A1, ALKBH3, ALOX5, ANAPC13, ANGPT4, ANXA1, ANXA2, APAF1, APCS, APP, AR, ARC, ARHGEF12, ARNT2, ARRB1, ASS1, ATAD2, ATF2, ATF3, ATP8A1, AXL, B4GALT3, BAD, BBS2, BDNF, BECN1, BMPR2, BPTF, BRAP, BRD4, BRIP1, BTC, C1R, C4B, C5, C5AR1, CA12, CACNB2, CADM1, CALB1, CALCRL, CAND1, CARD11, CASP8, CASP8AP2, CASP9, CASR, CATSPER2, CAV3, CCKBR, CCL20, CCL22, CCL26, CCNA2, CCNB1, CCR1, CCR2, CD163, CD2, CD274, CD320, CD40, CD74, CD86, CDC25A, CDKN1A, CDKN1B, CDKN1C, CDKN2A, CDKN2C, CDON, CEACAM16, CEBPA, CEBPB, CENPU, CENPW, CFD, CFHR1, CFLAR, CHGB, CHRAC1, CHRM1, CHRM3, CHRNB2, CHUK, CLCN7, CLEC4A, CLIC6, CNTF, COL17A1, COL18A1, COL1A2, COL2A1, COL3A1, COQ5, CPSF6, CR1, CRABP2, CRB3, CREB1, CREBBP, CRHR1, CSF1R, CSF2, CSNK1A1, CTSA, CTSB, CUL1, CXADR, CXCL12, CXCL8, CYP17A1, CYP2C9, CYP4A11, DAO, DAXX, DCLRE1C, DDC, DDOST, DEFB103B, DFFB, DHH, DIABLO, DIAPH1, DOT1L, DPP10, DSP, DUOX2, EDA, EDARADD, EDN1, EDN3, EGF, EGLN1, EGR1, EIF5B, ELOVL1, ELOVL2, ENDOG, ENTPD1, ENTPD2, EPHA5, EPM2A, F10, FANCI, FBXW7, FCGR3A, FFAR1, FIGLA, FIS1, FLT1, FN1, FOSL2, FOXA2, FOXC1, FOXC2, FRAT1, FUS, FZD2, G6PC1, GABARAP, GABRA1, GABRB3, GAL, GAMT, GCG, GCKR, GCM2, GDF11, GHRHR, GLS2, GLUD1, GNA15, GNAQ, GNAS, GOT2, GPRC6A, GPX1, GRIA1, GRIA2, GRIN2B, GRIP1, GRK2, GRK4, GRXCR1, GSK3B, GSN, GSS, GSTM1, GUCY2C, GUCY2D, GUK1, GYS2, HDAC1, HDAC3, HDAC5, HDAC6, HOMER1, HOXA11, HRH2, HRK, HSD3B1, HSD3B2, HSP90AA1, HSPA5, HSPA9, HTR1D, HTR7, IDH1, IFNA1, IGF2R, IGFBP1, IGFBP2, IKBKB, IL10, IL11, IL15, IL17A, IL17RA, IL1A, IL1B, IL1R1, IL20, IL21, IL22, IL23R, IL31, IL33, IL4, IL4R, IL6, IL9, INO80D, INSR, IRAK4, IREB2, ITGA4, ITGA5, ITGB1, ITGB2, JAG1, JUN, JUND, KCNJ1, KCNJ10, KCNJ11, KCNJ5, KCNJ6, KCNK10, KDM4A, KITLG, KL, KLF11, KPNB1, KRT1, KYAT1, LAG3, LCK, LEF1, LHCGR, LIG1, LIM2, LIMK1, LIPE, LIPF, LMNA, LMO2, LRP2, LTB4R, LY96, LYN, MAGED1, MAGI1, MAGI2, MAOA, MAP1LC3A, MAP2K1, MAP2K2, MAP2K3, MAP2K4, MAP3K1, MAP3K3, MAP3K4, MBOAT7, MDC1, MDK, MED1, MEF2A, MEF2D, MGAM, MKKS, MLH1, MMP2, MMP7, MSR1, MT-ATP8, MT-ND4L, MTAP, MTPN, MTRR, MUC5B, MYBPC3, MYD88, NANOS2, NCOA2, NCOA3, NDUFA9, NFATC4, NFKBIA, NGFR, NOS3, NOTCH1, NOTCH3, NPM1, NQO1, NR1D1, NSF, NT5C1A, NT5E, NTRK1, NTRK2, NTRK3, NXT1, OCA2, OGG1, OPN1MW2, OPN4, OR51E1, P2RY13, PAICS, PARD3, PARP1, PATL1, PCNA, PCSK1, PCSK2, PDGFRA, PDGFRB, PDIA3, PDPK1, PER2, PER3, PEX19, PFKFB2, PFKFB3, PIWIL3, PKD1, PLEKHA8, PLK1, PLK4, PLN, PNP, POMC, POSTN, POU1F1, PPARA, PPP1R14A, PPP2CB, PRKCG, PRKCH, PRKN, PRM1, PROC, PROKR2, PROP1, PRPS1, PRRT2, PTCH2, PTEN, PTGER4, PTGFR, PTGIS, PTH, PTPN1, PTPN2, PTPRN2, QDPR, RAB3A, RALBP1, RANBP2, RAP1A, RARRES1, RB1, RBFOX1, RECQL4, RELA, RET, RGS19, RHOA, RIGI, RNF2, RPL5, RRM2, RUBCN, RYR2, S100G, SCN10A, SCNN1A, SCT, SEMA4A, SERPINA1, SERPINC1, SERPINE1, SET, SHC1, SIGLEC10, SLC12A3, SLC16A1, SLC16A2, SLC22A13, SLC22A3, SLC26A1, SLC26A3, SLC27A1, SLC7A5, SLC7A6, SLC9A3, SMAD3, SMARCC1, SMARCD1, SMC1A, SNAP25, SOCS3, SOX3, SP1, SPARC, SPINK5, SPON2, SRC, SREBF1, SSB, ST18, ST6GALNAC3, STAT1, STAT5B, STK11, SUZ12, SYK, SYT1, TBK1, TBP, TBX1, TFAP2B, TG, TGFB1, TGFB3, TGIF2, TGM1, TGM2, TH, TIGAR, TIRAP, TJP1, TLR2, TMC2, TNFRSF11A, TNFRSF13B, TNFSF13, TOP2B, TOR1A, TPH2, TPI1, TRADD, TRAF6, TRAPPC3, TRHR, TRPA1, TRPC3, TRPC6, TRRAP, TTI1, TTR, TUB, UNC45A, USP14, UVRAG, VCP, VDR, VEZT, VKORC1, WEE1, WNT3A, WWOX, WWTR1, XBP1, XPO5, XRCC5, YES1, ZFP57

Column: 41467_2024_48953_MOESM6_ESM.xlsx-Table_S3-3-Unnamed_2
Genes (638): ABCA1, ABCA12, ABCA4, ABCC4, ABCC5, ABHD5, ABRAXAS1, ACE, ACHE, ACSL3, ACSL6, ACTN1, ACTN4, ACVR1, ACVRL1, ADAM17, ADGRV1, ADIPOQ, ADORA2A, ADRB2, AICDA, AKAP1, ALOX15, AMHR2, ANAPC15, ANGPT2, ANXA2, AOC3, APAF1, APLN, APP, ARFGEF3, ARG1, ARHGEF11, ARHGEF15, ARRB1, ARRB2, ASS1, ATF1, ATF2, AXIN1, AXIN2, B4GALT4, BAD, BBS1, BBS2, BCHE, BCL2A1, BECN1, BGLAP, BIK, BIN1, BMPR2, BRCA1, C1QA, C1R, C1S, C4B, C5, C5AR1, C6, CA12, CA2, CA4, CACNA1A, CACNA1B, CACNA1C, CADM1, CALB1, CALCRL, CAMK2A, CANX, CARD11, CARD8, CARD9, CASP9, CASR, CAST, CAT, CATSPER1, CAV3, CBS, CBX5, CCL22, CCL25, CCL26, CCNA2, CCNB1, CCND1, CCP110, CCR1, CCR2, CD151, CD160, CD2, CD300A, CD4, CD40, CD86, CD8A, CDC20, CDH1, CDH23, CDKL5, CDKN1A, CDKN1B, CDKN2A, CDKN2B, CDT1, CEACAM1, CEBPA, CEBPB, CERK, CFHR1, CFI, CFLAR, CHGA, CHRM3, CHRNA1, CHRNA4, CHRNB2, CHUK, CLCNKB, CLIC4, CMA1, CNN1, CNR2, COL17A1, COL1A1, COL1A2, COQ3, CPB2, CPT1A, CR2, CRABP2, CRADD, CRB1, CREB1, CREBBP, CRHR1, CRP, CRYGS, CSNK1A1, CSNK1E, CSNK2A1, CTNNB1, CTSB, CTSK, CUL4B, CXCL12, CXCL8, CYB5B, CYFIP2, CYP19A1, CYP2D6, CYP2U1, DAB1, DAPK1, DAXX, DCC, DCLRE1C, DDC, DDX25, DFFA, DFFB, DICER1, DOT1L, DPYSL2, DR1, DRD3, DSP, DUSP1, DUSP4, DYNC2H1, DYRK1A, E2F1, ECM1, EDA, EDN1, EDNRB, EGF, EGLN1, EGLN2, EGR1, EGR2, EIF1AY, EIF2AK3, EIF2B5, ELOVL2, ELOVL5, EMX2, ENDOG, ENO1, ENTPD1, ENTPD2, EPAS1, EPB41, EPGN, EPHA5, ESR2, ESRRA, F10, F12, F8A1, FAAH, FAS, FBXW7, FEN1, FFAR1, FGF8, FH, FIGLA, FKBP1A, FLG, FLT1, FMR1, FN1, FOXP1, FRAT1, FRG1, FUS, FZD2, FZD4, G6PC1, G6PD, GABRB3, GABRQ, GADD45B, GAMT, GCKR, GCM2, GDA, GDF11, GDF15, GFPT1, GIPR, GKN2, GLB1, GLS2, GLUD1, GNAI1, GNAQ, GNAS, GPAT3, GPR37, GPX1, GRIA3, GRK3, GRK4, GRM1, GRM5, GRM7, GSDME, GSK3B, GSN, GSR, GSTO1, GTF2A1, GUCA1B, GUCY2C, GUCY2F, H2AX, H3-3A, HDAC1, HDAC3, HDAC6, HELLS, HGF, HIP1, HLA-DMB, HMGCR, HMGCS2, HNF1A, HOMER2, HOXA10, HP, HPCAL1, HPRT1, HRH1, HRH2, HRH3, HSD17B1, HSD3B1, HSD3B2, HSP90AA1, HSPA5, HTR1B, HTT, ICMT, IDH1, IFNGR1, IGF1, IGF2R, IGFBP1, IKBKB, IL10, IL11, IL13, IL15, IL15RA, IL17RA, IL18, IL1A, IL1B, IL1R1, IL2, IL21, IL22RA1, IL23A, IL27, IL33, IL4, IL4R, IL5, IL6, IL7, INSR, INVS, IQCB1, IRAK4, IRF3, IRS1, IRS2, ITGA1, ITGA2, ITGA4, ITGB1, ITGB2, ITGB3, IYD, JAG1, JAG2, JUN, JUND, JUP, KCNA1, KCNE1, KCNJ11, KCNJ5, KCNJ6, KDM2B, KEAP1, KITLG, KL, KLF11, KLRC3, KMT2A, KMT2B, LCK, LFNG, LGI1, LHB, LHCGR, LIG1, LIMK1, LMO1, LMO2, LMX1B, LPL, LRP1, LRP4, LTB4R, LY96, LYN, MAGI2, MAOA, MAOB, MAP2K1, MAP2K2, MAP2K3, MAP2K4, MAP3K1, MAP3K3, MAPK3, MAPK8, MAPT, MASP1, MBD1, MBD4, MC1R, MDC1, MEAF6, MECOM, MECP2, MEF2A, MEF2C, MGMT, MIPEP, MITF, MKNK1, MME, MMP1, MMP2, MMP7, MMP8, MMP9, MPO, MSH3, MT-ATP6, MTOR, MTRR, MUC5AC, MUC5B, MYBPC3, MYD88, NCAM1, NCAPH2, NCOA1, NCOA2, NCOA3, NF1, NFAT5, NFATC2, NFATC3, NFKB1, NFKBIA, NFKBIZ, NMB, NOS1, NOS3, NOTCH1, NPM1, NPR1, NPY1R, NQO1, NR1I3, NR2F2, NR5A1, NSF, NT5C1A, NTRK2, NTRK3, NUMA1, OPN4, OXTR, P2RY14, PALS1, PARP1, PARP2, PAX6, PCNA, PCSK1, PCSK2, PDCD6IP, PDE4DIP, PDGFRA, PDGFRB, PDHA1, PDIA3, PDPK1, PDX1, PER2, PEX1, PIEZO1, PIK3CA, PINK1, PIWIL2, PKHD1, PKLR, PLA2G4A, PLIN1, PLK1, PMCH, PNMT, POLE3, POMC, POU1F1, PPARA, PPP1R12A, PPP1R14A, PPP1R1B, PRKAA2, PRKAB1, PRKCD, PRKCG, PRKCH, PRKCSH, PRKN, PRLR, PRMT3, PROS1, PRPS1, PTCD3, PTCH2, PTGER4, PTGES2, PTGIR, PTGIS, PTH, PTPN1, PTPRN, PTPRN2, PTPRQ, PYCARD, RAB1A, RAD50, RAD51, RALBP1, RANBP1, RAP1A, RASGRF1, RB1, RBFOX1, RBP3, RDH8, RDX, RELA, RET, RHOA, RIGI, RING1, ROCK1, RORC, RPE65, RPS6, RUNX1, RUVBL1, RYR2, RYR3, SCD, SCNN1A, SCT, SELE, SELENOS, SERPINA1, SERPINA3, SERPINC1, SFTPB, SHC1, SHC3, SHH, SI, SIGLEC15, SIRPA, SIRT7, SLC12A1, SLC12A2, SLC12A5, SLC22A2, SLC22A4, SLC27A1, SLC2A3, SLC32A1, SLC33A1, SLC36A1, SLC38A1, SLC39A1, SLC46A1, SLC6A2, SMAD1, SMAD2, SMAD3, SMAD4, SMAD5, SMARCA1, SMARCC1, SMARCC2, SMURF2, SNAP23, SNAPIN, SORBS1, SOX10, SP1, SPINK5, SRC, SREBF1, SRRM4, SST, SSTR2, STAT1, STAT2, STAT3, STAT5B, STK11, STK11IP, STRADA, STXBP1, SUZ12, SWAP70, SYK, TACR1, TBK1, TBP, TBX1, TCF7L2, TDO2, TGFB2, TGFB3, TGFBR1, TH, TIGAR, TIMD4, TIRAP, TLR9, TMOD1, TNF, TNFRSF10B, TNFSF13, TNFSF15, TNIP1, TNK2, TNNC1, TNPO1, TOMM40, TPH2, TPI1, TPO, TRADD, TRAF2, TRAF3, TRB, TRHR, TRIM63, TRPC4, TRPV1, TUB, TUFT1, TYK2, TYRP1, UBE2I, UNC13A, UPF1, VAPB, VAV3, VCAM1, VCP, VDR, VIPR1, VWF, WNT10B, WNT3A, XBP1, XRCC5, XRCC6, YARS1, ZAP70, ZAR1, ZBTB18

Column: 41467_2024_48953_MOESM6_ESM.xlsx-Table_S3-3-Unnamed_3
Genes (718): AANAT, ABCA1, ABCA12, ABCB7, ABCC8, ACAT1, ACE, ACLY, ACOX1, ACSL1, ACTA2, ACTL6A, ACTN1, ACTN2, ACVR1, ACVRL1, ADAM17, ADIPOQ, ADORA2A, ADORA3, ADRA1D, ADRA2A, AGO2, AHR, AICDA, AIRE, AKAP6, AKT1, ALDH1A2, ALOX5, ANAPC16, ANGPT1, ANGPT2, ANKRD26, ANXA1, ANXA2, ANXA5, AOC1, APAF1, APLN, APOE, APP, AR, ARG1, ARID1A, ARNT, ARRB1, ATF1, ATMIN, ATP2C1, ATRX, AXIN1, AXIN2, B4GALT1, BAD, BAG1, BAIAP2, BAZ1A, BBS1, BCL11B, BCL2, BCL2A1, BDNF, BMP4, BMPR2, BRAF, BRF1, C1QA, C1R, C1S, C3AR1, C5AR1, C7, CA1, CA2, CA4, CACNA1C, CACNA1E, CALCA, CALCR, CALCRL, CALR, CAMK2A, CAMKK1, CAMLG, CAPN10, CARD11, CARD8, CARD9, CASP14, CASP8, CASP8AP2, CASR, CAT, CAV1, CAV3, CBFA2T3, CBLIF, CBX2, CBX5, CCL21, CCL23, CCL25, CCNB1, CCNE1, CCNF, CCR1, CCR2, CD164, CD4, CD40, CD70, CD8A, CD93, CDC20, CDC25A, CDC25B, CDC42, CDH2, CDH23, CDKN1A, CDKN1B, CDKN2A, CDKN2B, CDSN, CDT1, CDX2, CENPE, CFH, CFHR3, CFI, CFLAR, CHCHD10, CHEK1, CHEK2, CHGA, CHRM1, CHRNA3, CHRNA4, CHRNA7, CHUK, CLIP1, CLRN1, CNR2, CNTF, CNTNAP2, COQ2, COX6C, CPLX1, CPS1, CPT1B, CR2, CRADD, CREB1, CREBBP, CRP, CRYBB2, CSF2, CSF3, CSF3R, CSH1, CSNK1A1, CSNK2A1, CTBP1, CTNNB1, CTNND1, CTR9, CTSA, CX3CR1, CXCL12, CXCL8, CXCL9, CYP11A1, CYP17A1, CYP1A1, CYP26B1, CYP2C8, DAPK1, DARS1, DAXX, DCC, DCDC2, DDAH2, DDB1, DDC, DDR1, DEFA3, DEK, DFFA, DGAT2, DGKZ, DHRS4, DIABLO, DICER1, DIO2, DKK1, DLG4, DNAAF1, DNAH5, DNMT3A, DST, DVL1, DVL2, EDARADD, EDEM1, EDN1, EDN2, EDN3, EDNRA, EFNB1, EGF, EGLN1, EGR1, EIF2AK4, EIF4EBP1, ELN, ELOVL5, ENDOG, ENTPD1, EP300, EPB41, EPHA7, EPHA8, EPO, ESCO2, ESPL1, ESR1, ESR2, EXO1, EXOC8, F10, F11, F13A1, F2R, FASN, FBXL19, FECH, FFAR1, FLG, FLRT3, FLT1, FLT4, FMR1, FN1, FOS, FOXD3, FOXE1, FOXO4, FSHB, FST, FURIN, FZD4, G6PC1, G6PD, GAB2, GABBR2, GABRA1, GABRB3, GADD45A, GCG, GCKR, GCM2, GDA, GFPT1, GH1, GJA3, GK, GLS2, GNA11, GNAI1, GNAI3, GNAQ, GNAS, GNAT3, GOT1, GPR3, GRIA1, GRIA3, GRIN2C, GRK6, GRN, GRP, GRXCR2, GSK3B, GSR, GSTM1, GSTM3, GUCA1B, GZMB, H2AC20, H2AX, HCAR1, HCRTR1, HDAC1, HDAC2, HDAC3, HDAC4, HDAC6, HHEX, HIC1, HIF1A, HLA-A, HNF4A, HOXD13, HPGD, HRH1, HRH3, HSD3B2, HSP90AA1, HSPA5, HTR2C, HTR7, HTT, IDH2, IDO1, IFNA1, IFNG, IFNGR1, IFNGR2, IGF1, IGFBP5, IL10, IL11RA, IL13, IL15, IL16, IL18, IL1B, IL1R1, IL1R2, IL2, IL22, IL23R, IL2RA, IL31, IL33, IL4, IL4R, IL6, IL7, ILK, INHBA, INS, INSR, INVS, IRAK4, IRF7, IRS1, ITGA3, ITGA4, ITGA5, ITGB1, JAG1, JAG2, JUN, JUND, JUP, KAT2B, KAT5, KCNA2, KCNC2, KCNJ10, KCNJ11, KCNJ8, KCNJ9, KDM1A, KEAP1, KIT, KLK5, KMT2A, KMT2D, KREMEN1, KRT4, KYAT1, KYAT3, LAG3, LAMA2, LCK, LCLAT1, LDB1, LEP, LHB, LIG1, LILRB1, LILRB3, LIMK1, LIMK2, LMO1, LOX, LPAR5, LPL, LRP2, LRP6, LSM2, LYN, LYPLA2, MADCAM1, MAOA, MAOB, MAP1LC3B, MAP2K1, MAP2K2, MAP2K3, MAP2K4, MAP2K5, MAP3K1, MAP3K3, MAP3K4, MAP4, MAPK14, MAPT, MBTPS2, MED1, MEF2C, MET, MGMT, MITF, MLH1, MLNR, MMP1, MMP2, MMP3, MMP7, MMP9, MPG, MSH2, MSN, MSR1, MT-ND4L, MTERF3, MTHFD1, MTHFR, MTNR1B, MTOR, MUC5AC, MUC5B, MYBPC3, MYD88, MYO6, NCAM1, NCAPG2, NCOA1, NCOA3, NEB, NEK8, NFATC1, NFATC2, NFKB1, NFKBIA, NFKBIZ, NGF, NHERF2, NOS2, NOS3, NOTCH1, NPM1, NPR2, NPY, NPY2R, NPY5R, NR2F1, NRG1, NSF, NTNG1, NTRK1, NTRK2, NUCB2, NUP153, OCLN, OPA1, OPN1LW, OPRD1, OPRK1, OR1A1, OSTM1, OXTR, P2RY12, P2RY14, PACRG, PAM16, PARD3, PARP1, PARP2, PAX4, PAX5, PC, PCDH15, PCSK1, PDCD1LG2, PDE6G, PDGFRA, PDGFRB, PDHA1, PDPK1, PDX1, PECR, PEX10, PGAM1, PHB2, PHOSPHO1, PIAS1, PIAS4, PIK3CA, PKP3, PLCG1, PLEKHA1, PLIN1, PLK1, POLE, POU1F1, POU2F2, POU5F1, PPARA, PPP1R12A, PRKCD, PRKCG, PRKCZ, PRKD1, PRLR, PRM2, PROZ, PRRX1, PSMD4, PTCH1, PTCH2, PTEN, PTGDR, PTGIR, PTGS1, PTH, PTH1R, PTPN11, PXN, RAB3A, RAB3IP, RAC2, RALBP1, RASD1, RASGRF1, RB1, RBBP4, RBSN, RBX1, RCVRN, RDX, REG3G, RELA, RFC1, RHOA, RINT1, RIPK3, RNF41, ROCK1, RORB, RPE65, RPS6, RUBCN, RUNX2, RUNX3, RWDD3, RXRA, RYK, RYR3, SCNN1A, SEC24C, SELE, SELPLG, SERPINA1, SERPINC1, SERPIND1, SHANK1, SHC1, SIAH1, SLC12A1, SLC12A5, SLC16A1, SLC16A2, SLC17A1, SLC1A1, SLC1A2, SLC1A3, SLC23A2, SLC24A1, SLC27A1, SLC2A12, SLC2A2, SLC32A1, SLC34A2, SLC38A1, SLC39A1, SLC46A1, SLC4A1, SLC4A2, SLC4A4, SLC5A1, SLC6A11, SLC6A12, SLC6A19, SLC6A2, SLC6A3, SLC7A10, SMAD2, SMAD3, SMAD4, SMAD5, SMARCD2, SMO, SNAP23, SNAPIN, SNRPN, SNW1, SORD, SOX10, SOX11, SOX2, SP1, SPATA16, SPI1, SPON1, SRC, SRD5A2, SREBF1, SREBF2, ST13, ST8SIA1, STAT1, STAT3, STAT4, STAT5B, STAT6, STEAP4, STRADA, STS, SUN1, SYK, SYT3, TAAR1, TAB2, TACR3, TAF15, TAP2, TBC1D4, TBP, TBX1, TCF7L2, TCIRG1, TDRD1, TERT, TFAP2C, TFPI2, TG, TGFB1I1, TGFB2, TGFB3, TGFBR1, TGFBR2, TH, TICAM1, TICAM2, TIMD4, TIRAP, TLR8, TMC1, TNF, TNFAIP3, TNFRSF10A, TNFRSF10B, TNFRSF11B, TNFRSF13C, TNFRSF1A, TNFSF11, TNFSF13, TNFSF15, TNNC1, TP73, TPH1, TPH2, TPI1, TPM3, TPO, TRA, TRADD, TRAF2, TRIM63, TRPC7, TRPV5, TSC1, TSC2, TSC22D3, TTC1, TUBG1, TXN, TYK2, UMOD, UNC13A, UNC13B, UNG, UPF1, USP9Y, VAV1, VAV2, VCAM1, VDR, VKORC1, VWF, WFS1, WNT10B, WNT3A, WNT5A, WT1, XBP1, XRCC5, XRCC6, YES1, YY1, ZAP70, ZEB2, ZNF483

Column: 41467_2024_48953_MOESM6_ESM.xlsx-Table_S3-3-Unnamed_4
Genes (770): AANAT, ABCA1, ABCA4, ABCC8, ABHD5, ACE, ACSL1, ACTN2, ACTN3, ADAM10, ADAM17, ADAM33, ADGRL1, ADK, ADORA2A, ADRA2A, ADRA2C, ADRB1, ADRB3, AFMID, AGO2, AGT, AGTR1, AHR, AHSG, AKR1B1, AKT1, ALOX5AP, ALS2, AMBP, ANGPT1, ANGPT2, ANOS1, ANXA1, ANXA2, ANXA5, APAF1, APBB1, APBB1IP, APOE, APP, AQP5, ARG1, ARG2, ARL6, ARRB1, ASL, ATG13, ATM, ATP1A1, ATP1A2, ATRX, AURKB, AVPR2, AXIN1, B2M, B4GALT2, BACE1, BAD, BAG1, BAIAP2, BAX, BCL10, BCL2A1, BCL2L11, BDNF, BIK, BMP15, BMP2, BMPR2, BRAF, BRCA2, C1QA, C1R, C3AR1, C5AR1, C5AR2, C8A, C9, CA4, CACNA1A, CACNA1B, CACNA2D1, CACNA2D2, CALCA, CAMK2A, CANX, CARD9, CARTPT, CASP3, CASP6, CASR, CAT, CATSPER4, CAV1, CAV3, CAVIN2, CBX3, CBX5, CCK, CCL20, CCL22, CCL24, CCNA2, CCND1, CCND2, CCR1, CD163, CD1C, CD2, CD300A, CD3G, CD72, CD74, CDC25A, CDC25B, CDC25C, CDH1, CDK2, CDKL5, CDKN1A, CDKN2A, CDKN2B, CDKN2C, CDSN, CDX2, CEBPD, CFHR5, CFI, CFLAR, CHCHD10, CHRM1, CHRM2, CHRNA3, CHRNA7, CHRNB4, CHUK, CIZ1, CLCNKB, CLRN1, CLU, CMA1, CNR1, COL3A1, COMT, CPLX1, CPSF4, CPT1B, CREB1, CRH, CRTC2, CRYBB1, CRYBB2, CRYGS, CSF1, CSF3R, CSNK2A1, CSTB, CTNNB1, CTNND1, CTSD, CTSK, CUL1, CUL3, CXCL12, CXCR1, CXCR4, CXCR6, CYBB, CYCS, CYP17A1, CYP1A1, CYP1B1, CYP26A1, CYP2B6, CYSLTR2, DAGLA, DAPK1, DAXX, DCC, DCLK1, DDC, DEFA5, DEK, DET1, DGAT1, DGAT2, DHH, DHX9, DICER1, DLK1, DLX5, DNAAF1, DNAH11, DNM1, DNMT1, DNMT3B, DNTTIP1, DR1, DSG1, DST, EBF1, EDEM1, EDEM2, EDN1, EDN3, EFNA5, EGF, EGLN1, EGLN3, EIF2AK3, ELN, ENPP1, ENPP6, ENTPD2, EP300, EPB41, EPO, EPOR, ERBB2, ESCO1, ESR1, ETFDH, ETS1, EYA1, F10, F2, F8A1, FASLG, FBXL19, FBXW7, FCRL6, FFAR1, FGF1, FGF18, FGF9, FGG, FH, FLT4, FMR1, FN1, FOS, FOXA1, FOXL2, FOXO1, FOXP3, FRG2, FRS2, FSHB, FSHR, FST, FZD5, G6PD, GAB1, GABRA1, GAD2, GADD45B, GALNS, GALR3, GCG, GCGR, GCH1, GFPT1, GIPC3, GJA1, GLP1R, GLP2R, GMNN, GNAI2, GNAQ, GNAS, GOT2, GP1BB, GPBAR1, GPX3, GRIA1, GRIA4, GRIN1, GRIP1, GRK5, GSK3B, GSR, GSS, GSTM1, GSTP1, GUCA1B, GUCY1A1, GZMB, H2AX, H2AZ1, H3-3A, HADHA, HCAR2, HCRT, HDAC1, HDAC2, HDAC3, HDAC4, HDC, HGF, HIC1, HIF1A, HMGA2, HMGB1, HMGCR, HMGCS1, HOMER1, HPRT1, HRH1, HSD3B1, HSD3B2, HSP90AA1, HSPA1A, HSPA5, HSPA8, HSPE1, HTR1D, HTR1F, HTR2A, HTR2C, HTRA2, HUS1, IAPP, ICAM1, ICMT, IFNG, IFNGR1, IFNGR2, IFRD1, IGF1, IGF2, IGFBP3, IHH, IKBKE, IKBKG, IL10, IL10RB, IL12B, IL13, IL15, IL18, IL1R1, IL2, IL21, IL21R, IL23R, IL2RA, IL2RG, IL31, IL31RA, IL33, IL3RA, IL5, IL6, IL6ST, IL7, IL9R, ILK, INO80C, INS, INSR, IQGAP1, IRAK4, IRS1, IRS2, ITGA2, ITGA4, ITGAM, ITGB4, ITPR1, JAG1, JAG2, JAK3, JUN, JUP, KAT2A, KCND2, KCND3, KCNJ10, KCNJ11, KCNJ9, KCNK9, KDM1A, KIF3A, KIT, KITLG, KLF6, KLK2, KLK4, KLK5, KMO, KMT2D, KNL1, LAMB2, LCK, LEO1, LEP, LHFPL5, LIG1, LIMK1, LIMK2, LMO7, LOXL1, LPL, LRP1, LRP6, LSM1, LTB, M6PR, MAFA, MAGI1, MAML1, MAOA, MAP2K1, MAP2K2, MAP2K3, MAP2K4, MAP2K5, MAP3K1, MAP3K3, MAP3K4, MAP3K7, MAPK1, MAPK14, MAPK3, MAPKAPK2, MAPT, MARCO, MASP2, MBD1, MBOAT4, MC2R, MCRS1, MEF2A, MEF2C, MEF2D, MERTK, MET, MFN2, MGMT, MITF, MLH1, MME, MMP1, MMP2, MMP25, MMP3, MMP8, MMP9, MSH2, MSN, MT-CO3, MTHFR, MTNR1A, MTOR, MTR, MUC5AC, MYBPC2, MYC, MYD88, MYL9, MYLK, MYO5A, MYOCD, MYOG, NCAM1, NCOA1, NCOA3, NCOA4, NCOR1, NFATC1, NFATC2, NFATC4, NFKB1, NFKBIA, NLRP3, NMB, NOS2, NOS3, NOX4, NPAS2, NPHP1, NPR2, NR0B1, NR1D2, NR1H3, NR4A1, NR5A1, NRG1, NSD2, NSF, NTRK1, NTRK3, NUTF2, ODAM, ONECUT1, OPN1MW2, OPRD1, OXTR, P2RY2, PADI3, PAH, PAK1, PALS1, PARP1, PARP2, PAX3, PAX6, PAX8, PC, PCDH15, PCSK1, PDE3B, PDE6G, PDGFD, PDGFRA, PDGFRB, PDHA1, PDPK1, PDX1, PECAM1, PEG3, PEX3, PGAM1, PGAM2, PHF11, PIAS4, PIK3CA, PIK3R1, PINK1, PIWIL4, PKD2, PLA2G1B, PLA2G4A, PLAT, PLAU, PLCB1, PLCG1, PLD1, PLIN1, PLK1, POSTN, POU2F2, PPARA, PPIL2, PPL, PRDM1, PRKAR1A, PRKCA, PRKCB, PRKCE, PRL, PRLR, PRM2, PROS1, PRPS1, PSTK, PTCH1, PTEN, PTGDR, PTGDR2, PTGER4, PTGES2, PTGIR, PTGIS, PTGS2, PTH, PTK2, PTN, PTPN11, PTPN12, PTTG1, PYCR1, RAB27A, RAB3A, RAB3IP, RALBP1, RASGRF1, RB1, RBBP7, RBP1, RBX1, RDX, RELA, RETN, RFX1, RHOA, RING1, RIPK4, RLBP1, RNASEL, ROCK1, ROCK2, ROM1, RPN1, RPS6, RPS6KB2, RUNX1, S100A1, SCD, SCNN1A, SCRIB, SDC1, SDC4, SDHAF2, SEC24B, SEC63, SELPLG, SERPINE1, SETDB1, SH3GLB1, SHC1, SIRPA, SIRT1, SIRT2, SIRT7, SLC12A2, SLC12A6, SLC12A7, SLC16A2, SLC17A3, SLC1A1, SLC1A2, SLC22A1, SLC22A6, SLC23A1, SLC24A1, SLC25A4, SLC27A1, SLC2A1, SLC2A2, SLC2A9, SLC32A1, SLC34A1, SLC38A1, SLC46A1, SLC4A2, SLC5A5, SLC6A12, SLC6A13, SLC6A3, SLC8B1, SMAD1, SMAD2, SMAD4, SMAD5, SMARCA4, SMARCD3, SMARCE1, SMURF1, SNAP23, SNCAIP, SNCG, SOD2, SORT1, SOX10, SOX9, SP1, SPATA12, SPEN, SPI1, SPO11, SRF, SST, SSTR2, SSTR5, ST8SIA5, STAB1, STAT1, STAT3, STAT4, STXBP1, SULT2B1, SUN1, SUV39H1, SYK, SYT1, SYT2, SYTL2, TACR1, TACR3, TAP1, TAP2, TBL3, TCF12, TECR, TERT, TFAP2B, TFB2M, TFEB, TGFA, TGFB1I1, TGFB2, TGFB3, TGFBR2, THBS1, THPO, THRB, TICAM1, TICAM2, TINF2, TIRAP, TLR2, TMEM43, TNF, TNFAIP3, TNFRSF10A, TNFRSF10B, TNFRSF10C, TNFRSF11A, TNFRSF11B, TNFRSF13B, TNFRSF1A, TNFRSF1B, TNFSF14, TNFSF15, TNIP1, TNKS, TNNC1, TNNT2, TOMM70, TOP1, TPI1, TPM2, TPX2, TRADD, TRAF2, TRAF3, TRAF6, TRH, TRIM63, TRPA1, TRPC4, TRPC6, TRPV4, TRPV6, TSC1, TSC2, TSC22D3, TSLP, TUBB, TYK2, TYROBP, TYRP1, UBE3A, UCK2, UCP2, UNC13B, VAV1, VCAM1, VDR, VEGFA, VEGFC, VIPR1, WARS1, WDR19, WDR5, WFS1, WNT10A, WNT10B, WNT3A, WNT5A, XBP1, XPA, XRCC3, XRCC6, ZAP70, ZBTB16, ZBTB17, ZEB1
